Paper: PMC8161179
Source: Rummagene, which extracts columns of genes from supplementary tables. Genes are given as human symbols even where the study used another organism, and not in the table's order.

Column: ijms-22-05404.nxml--Gene
Caption: (60 °C annealing temperature) and manufactured by Invitrogen. The primer sequences are specified in **Table 2**  qRT-PCR Primer sequencesRunx2TNAPOCNBMP2PPARGHTRP-1
Genes (5): ALPL, BGLAP, BMP2, PPARG, TRPC1
